Paper: PMC12097756
Gene lists read by software from the paper's tables and supplementary files (Rummagene). Names were converted to human gene symbols, whatever the organism studied; row order is not kept.

Column: nihms-2078781.nxml-TABLE_1-Name
Genes (19): BIRC2, BTK, IKBKG, OPTN, PARP1, PIAS4, RBCK1, RC3H1, RNF31, TAB2, TAB3, TANK, TNFAIP3, TRAF2, TRAF3, TRAF5, TRAF6, TRIM25, XIAP
